Paper: PMC9514646
Gene lists read by software from the paper's tables and supplementary files (Rummagene). Names were converted to human gene symbols, whatever the organism studied; row order is not kept.

Column: ppat.1010827.s014.docx-0-Transcript_names
Caption: **S2 Table**  Primers used in the study.(DOCX)  Click here for additional data file
Genes (7): JUN, CDC25A, MAP2K6, MAP3K4, ACTB, GAPDH, MAPK14
